Gene lists read by software from the paper's tables and supplementary files (Rummagene). Names were converted to human gene symbols, whatever the organism studied; row order is not kept.

Genes (8): UQCRC2, CYP11A1, STAR, YWHAZ, PKM, ACTB, HSD17B1, ENO1
Column: JCMM-26-354-s001.docx-3-Gene_name
Caption: inversion (change every 12 h) in turns. All treatment types are listed in Table **S1**  Supplementary Material  Click here for additional data file

Paper: PMC8743653
